Paper: PMC11773463
Source: Rummagene, which extracts columns of genes from supplementary tables. Genes are given as human symbols even where the study used another organism, and not in the table's order.

Column: mmc1.docx-1-Targeted_pathway_gene
Genes (15): ATF4 ATG4B BRCA1 FOXO1 GLI1 IL6 LAMB3 NTRK3 PPARG PRMT5 SIK1 SLFN11 SPRY1 TNC UQCRH
